Paper: PMC3888709
Source: Rummagene, which extracts columns of genes from supplementary tables. Genes are given as human symbols even where the study used another organism, and not in the table's order.

Column: 970435.f5.xls-genes_nearby_T2DM_SNP-GSE
Caption: Click here for additional data file
Genes (429): HIBADH, FAABTP, GDPGP1, JAKMIP1, TRIAP1, UBE2H, CPA1, TBC1D15, BKGD, FAT3, CAMK1D, FAH, ESRP1, OXER1, IRAK3, TSGA13, ARHGEF17, S100Z, CHD9, NDUFAF6, ZNF195, MINAR1, PPP2R2C, INPPL1, C11orf21, PHOX2A, VPS33B, UCMA, FRA10AC1, RHOF, MRPL45, LIPH, TIMP4, ZNF697, USP6NL, VSTM5, IGF2, VIRMA, DCLRE1A, KIF11, IFNA2, LAMTOR1, SOCS7, NYAP2, DYNLL1, F2R, PSMD9, UTP23, CREB5, HMGCS2, MSI1, GTF2H1, CEMIP, TBC1D14, RNF10, CLPB, SPPL3, PAPOLG, TNKS2, ST20-MTHFS, MEST, MRFAP1, TAMM41, SIRT4, USH1C, AGGF1, SMCO4, TCF7L2, HOXA7, LEMD3, RPL23, TP53INP1, PTPRB, ACACA, TMEM120B, KCNQ1, F2RL1, GRIP1, GATC, DMRTA1, COX6A1, MCM10, CRYGS, P2RX4, PPARG, SPMAP1, FES, CFAP251, MRGPRX4, ORAI1, FTO, ZC3HC1, RHBDD1, RCCD1, DIABLO, CDH17, RFC4, SOX4, GRPEL1, KCNJ11, HAAO, MKRN2, ATXN7, KDM2B, IFNE, CFAP184, VGLL4, SLC3A1, MED30, IFNW1, HABP2, CEP41, PRICKLE2, NUMA1, RHOG, ATG16L2, INS, E2F3, IDE, P2RX7, EHHADH, PEX13, RELT, IFNA7, CAMKK2, FAM168A, PLEKHA7, CRMP1, TMED3, NHLRC2, HOXA9, MTA3, KLHL9, MRPL23, NOTCH2, RPGRIP1L, ANKRD34C, IFNA10, LSP1, FURIN, RAF1, ZNF710, MYOF, OASL, NGRN, AATF, VTI1A, PXN, HOXA11, TSSC4, CNOT2, CDC123, ANAPC15, HSD3B1, IRX3, REG4, IFNA5, IRS1, GPR179, TSPAN8, ZNF774, CDKAL1, IFNA6, PLEKHF2, WARS2, TPH2, PSMB3, HMGA2, PLEKHH2, CCNE2, ARNT2, CPA2, TRA2B, HOXA5, EIF4A2, BCL2A1, C17orf78, PCGF2, CDKN2A, PSMD6, TSEN2, C12orf43, CFAP418, CTSD, PLA2G1B, TMBIM4, TMEM41A, CCDC3, TBCCD1, ECHDC3, SRCIN1, ZBED3, IFITM10, ASCL2, UNC45A, FCHSD2, SLC30A8, TAF1D, BCL11A, OPTN, MLLT6, IFNA8, WIF1, IFNA4, LRPPRC, DEMA1, ID4, GEM, IFNA1, NUDT5, CPA5, CDKN1C, FSBP, RPS13, ART1, P2RY6, PRC1, PDE2A, S100P, MED17, SYT8, MRGPRG, FFAR4, MTAP, POP5, CEP55, RAB35, ABCG8, DUSP14, HOXA6, KLHDC10, MTHFS, RPL32, INTS8, BLOC1S4, MAN2A2, TRPM5, CYP26C1, ABCC8, C4orf50, SLC36A4, IFNA17, NUCB2, PUS10, SLC67A1, KRT23, TH, ZDHHC6, JAZF1, LRTOMT, FOLR2, C3orf70, DEUP1, MKLN1, CEP295, ABCG5, CIB1, ZFP36L2, MRGPRX3, MTNR1B, AKTIP, RNF121, DDX52, HSD3B2, RBP4, SETD1B, MLEC, DYNC2LI1, SEC61A2, MAP3K13, ANAPC5, TECTB, HNF1B, OTP, THOC7, AARD, AHSG, SAAL1, ART5, ARHGAP23, TBC1D30, ARAP1, PLEKHB1, CPA4, IQGAP2, KRTAP5-6, TNNT3, THAP2, CARS1, FOLR1, RAD21, MRFAP1L1, C11orf58, HRH1, RAB21, WDR41, DGKG, KCNG3, CHRD, TMEM209, DPY19L4, IDH2, NUP98, TLNRD1, STARD10, PODXL, CWC25, IL31RA, DNAJB11, RAD54B, KCNMB4, UPF2, NCR3LG1, HOXA10, SYNRG, PROSER2, KCNC1, P2RY2, TBCA, KIAA0232, MESD, CABP1, LASP1, CPVL, SANBR, CRTC3, IL18BP, NRAP, EIF3H, FGFBP3, ZFAND6, ZFC3H1, DEFB108B, HELB, PGAP2, CRHBP, HOXA13, KLF14, BTAF1, CD81, TNNI2, TADA2A, HAO2, EPOP, ABHD17C, PHLDA2, VPS8, ACSL5, PHGDH, EXOC6, CHRNA10, IFNA21, UNC119B, ADAMTS9, HRG, EVC, LLPH, LGR5, INS-IGF2, SAA4, PPM1B, SRSF9, ADAM30, PIK3C2A, MAN2B2, FETUB, KNG1, TADA2B, COL4A4, MSRB3, RUMY2, TAX1BP1, SENP2, COQ5, HPD, PDE6C, CAND2, ACADS, F2RL2, CDKN2B, TLE4, DHTKD1, SSMEM1, TMEM40, RPLP0, CPEB3, BLM, EVC2, IQSEC1, HHEX, THADA, PIP4K2B, MORN3, GCN1, SV2C, IFNA13, GPAM, SEMA4B, MRGPRE, HPS5, CASP7, SERGEF, MYOD1, IQGAP1, PLEKHS1, PREPL, REL, PDE8B, ETV5, EXT1, SV2B, RNF34, TPH1, IGF2BP2, EVX1, RBL2, PTPRR, LHX1, OSBPL5, TTLL13, TSPAN32, HDDC3, NAP1L4, MBOAT1, WFS1, ATG7, CISD3, CYP26A1, HNF1A

Column: 970435.f5.xls-genes_nearby_obesity_SNP-GSE
Caption: Click here for additional data file
Genes (893): MELK, MAP3K12, SNW1, GRM4, POMC, ZNF606, ZNF385A, CALCOCO1, ZNF549, TEX264, SPN, ZNF582, DEF6, MTMR3, PGLYRP1, HMGA1, RHPN2, APOC4, GPR150, TUB, TUG1, C5orf47, SYT17, KCNMA1, SLX1B, OAS3, TUBA1A, ZNF304, PRRC2C, WDR88, AARS2, SCUBE3, EXOSC3, DRC2, GAS2L1, GPR62, CFAP73, PEX6, GPATCH1, ZP2, FASLG, QPCTL, ZSCAN4, PCBP2, LIX1, ZNF71, MAMDC2, GLYCTK, TYW3, PCSK1, SKOR1, BCAM, SP1, RHBDD1, OAS2, NCKAP1L, NEFH, SLC39A8, ZNF76, RTN2, HSP90AB1, HNRNPA2B1, UQCC2, BDNF, SCN2A, NT5DC2, PACSIN1, FBXO10, CBX5, SH2B3, IGFL2, PLD3, CNPY3, TOMM40, ZNF417, COBLL1, SNRPC, C8orf74, IRX3, YIPF3, TMC5, POLR1G, ZNF587B, IPO7, LMNTD1, SF3B6, EIF3CL, C1QL4, APOE, OR4C3, BICRAL, EIF4A2, SCGB2B2, CEBPG, MEIS3, GPR84, SH3YL1, ZNF671, TMEM151B, GTPBP2, MYPOP, MRPL14, TMED8, ST6GAL1, MARK4, NDFIP2, AP2S1, SPAG17, MAP3K13, PPM1N, CLTA, ZNF740, UBA2, ITSN2, ZNF296, HECTD4, EPRS1, PDCD2L, DNAJC22, SPTLC2, DCP1A, SNX10, WARS2, ARHGAP1, ZNF543, G2E3, ATP2A1, SLC1A5, NPVF, RAB3GAP2, HAO2, PRKD2, DDN, EXOC3L2, CABP7, NPAS1, IL27, NSA2, TEX35, C5AR1, GTSF1, POLR1E, SIX5, HOXC12, NKPD1, SSR1, AAAS, NOP53, DRC5, NAPA, ZMAT5, HMGCS2, GRHPR, AKIP1, SCFD1, FKBP1B, PPP1R37, STRN3, PRR23C, RFPL1, UQCC5, VPS35L, OR4S1, GPR139, TROAP, PTRHD1, C9orf72, RASL11A, CRYGS, SMAGP, AHSA1, PAGR1, RARG, APOC2, NR4A1, VRK2, EFR3B, GFM2, CFAP95, RECK, STIMATE-MUSTN1, TBCCD1, GLS2, GSTZ1, IGFL1, RHBDD3, BSPH1, LHX8, MUC15, ATXN7, C19orf18, RFESD, ABHD14B, RSPH9, ITIH1, BLOC1S3, BRAP, TNFSF18, MUCL1, NFATC2IP, CALM3, F2RL2, NUPR1, RAD54L2, MAD2L1BP, GPD1, TNNI3K, FAM228A, PRSS55, RAPSN, CDC5L, RHOBTB3, CCDC117, ZNF135, ZNF264, RRP9, IL31RA, STRN4, HNRNPA1, SPATA9, DENND2B, ZSCAN18, RELB, ATG13, SULT1A2, BHLHE41, NF2, COPB2, CENPO, DIP2B, CKM, ZNF302, ZNF416, KYNU, ZNF697, GNL3, DSP, F13A1, ITPR3, FOXL2NB, PACSIN3, FAM186B, RBP2, TRPM3, NDUFS3, CUL7, POLR1C, CCIN, PRKAG1, SLC30A10, IRS1, POC1A, RPL26L1, SPDEF, ZIK1, PRRT2, PRR13, IQCH, CUTA, FAIM2, MYBPC3, ZSCAN22, TCP11, ZNF408, ARHGAP35, STAB1, MSRA, RFC4, GPRC5B, KLHDC3, ZBTB5, ERAP2, C16orf54, DGKG, NKX2-5, DEFB113, ZNF211, IQCF5, CYB5R2, TUFM, MED21, DHH, ITPR2, ZNF256, TRAFD1, BCL3, CELF1, ZNF814, NFE2L3, AKTIP, LSM14A, KLC4, ZNF419, ZNF608, TBX15, NOVA2, XPO6, ZNF761, TMEM18, GDE1, ZNF329, HSD3B2, FRMPD1, TP53I3, DTNB, TNFSF4, NOXRED1, SLC9B2, FAM186A, PRR23A, OR4A47, SULT1A1, ID4, NEGR1, YIPF7, UBXN2A, ERCC2, NFKB1, PTPN11, RBP1, SLC7A10, HOXC10, AMHR2, ATF7, SFMBT1, C5AR2, SLC38A11, ANKS1A, TMBIM6, ALKBH1, MRPS18A, ZNRF3, ZSCAN1, IARS2, LMAN1, TLR9, CENPW, RND1, BOD1, ADAMTS9, RNF38, RHEBL1, PFN4, CBLC, SPATS2, BICRA, NCOA1, PIAS1, TNKS, SLC5A12, PSMD6, ITGA5, ALDH2, CCP110, DCD, ACSM5, SPATS1, CPEB4, IP6K3, RASAL2, ZNF583, CUL9, PPP1R3B, ARF3, EMID1, SCUBE2, HOXC6, KNG1, ISM2, GCNT4, SULT1A4, SPCS1, RITA1, GPI, ZG16, FLT3, CPLX4, IGFL4, PMAIP1, ZNF835, MEGF8, GRP, LNPEP, CCBE1, QPRT, TPRX1, DEFB112, RP1L1, CDKAL1, MCRS1, PHETA1, MFSD2B, PTAR1, TRA2B, PRKD1, SOAT2, FETUB, GNMT, CEBPA, BPNT1, WDR82, SBK1, GIPR, ZCCHC7, SNTG2, APOBR, DENND5A, MAZ, PPP5C, SMAD3, ARFGAP2, FIBIN, ERCC1, DTX1, CBX3, PTBP2, TJAP1, ZNF143, ATXN2, RIC3, BCDIN3D, HOXC8, IQGAP2, CADM2, NIPSNAP1, NR1H3, PHGDH, SPNS1, WNT10B, LRRIQ3, MANBA, TUBA1C, SLC29A1, CDX2, ACAD10, ZNF541, ZNF586, EIF4B, LMBR1L, LYRM1, SGF29, ZNF773, C1orf105, INTS13, ATP6V0E1, STK33, ACSM2A, GPR4, NFE2, ZNF17, SLC61A1, CRX, ETV5, DYNLRB2, FAM110C, FKRP, NAA25, RIOK2, TMEM41A, TMEM116, AQP6, ALAS1, BRINP2, VASP, PTPMT1, CRISP1, WASF3, ZNF181, ABHD14A, GABRG1, TKT, MRAS, LINGO2, ZNF530, ZNF667, PBRM1, AURKC, LACRT, ERI1, PTGIR, CSTPP1, PTCRA, LIN7C, VAMP4, FAAP24, IQCK, WNT1, SEMA3G, ANGPTL1, XPO5, CORO2B, BNIP1, AGBL2, BAP1, RACGAP1, COQ7, FOXL2, KLF9, ESYT3, RPL29, GLIPR2, OR4X1, FPGT-TNNI3K, ADCY3, MYOC, SLC8A2, RRP36, PDE1B, IRF2BP1, CSAD, LYPLAL1, EHD2, ZNF749, LAT, GNE, GPR12, RASSF8, LEMD2, ZNF418, OR10A6, GRB14, CLN6, FKBP11, CABP5, TRAPPC6A, CEP70, APOC1, TMEM63B, AHSG, ZNF599, SNRPD2, MBOAT1, C12orf71, ZFP28, ZNF578, ERAP1, SPRY2, AQP2, GLT8D1, MTCH2, DDX54, RPL27A, ZNF460, CD19, IQCF6, FEM1B, CHD9, DEFB110, PAX5, LIMA1, RPH3A, ZIM2, BDH2, DIO2, KBTBD4, SOX4, CERS5, FOSB, PIGC, LNX2, RASAL1, BAK1, RSPH6A, SLC7A9, CEACAM19, ITGB7, VIPAS39, PEPD, NRXN3, OR5P3, PRICKLE2, CLPTM1, C22orf31, NYAP2, HSD3B1, SSPN, IGF2BP2, INAFM1, URAD, LGR4, TRIM66, GNPDA2, CAGE1, NRIP3, C6orf58, NFKBIE, UQCR10, RAX, SULT2A1, TMEM9B, DUSP7, ADIPOQ, KRT18, LMO1, METTL15, MAPKAPK5, CAST, FNBP4, FAM169A, RASL10A, DHX34, ACSM1, COCH, CCDC34, NLRP10, MTIF3, ASCL3, SLC25A51, RABEP2, STIMATE, IQCF1, GEMIN7, KIFC1, LIPH, KIF18A, ELSPBP1, PEX39, THOC7, TFAP2D, MAF, MUSTN1, NECTIN2, WDCP, UBE2D3, SNRNP48, HIF3A, PRPH, ESPL1, DCUN1D3, DNAH1, CENPE, FOXA3, AAGAB, FANCL, RPGRIP1L, HSCB, ZNF544, ZNF547, PHF7, BANK1, IGFL3, DEFB114, CAPN11, ATP5MC2, XBP1, RPL7L1, SAE1, FMNL3, RBL2, POLH, ZNF154, LRP4, DLK2, TMEM160, SMC5, VEGFA, TMC7, SPMIP4, ITIH4, ADAM30, DMWD, PARP3, TTBK1, RREB1, PDX1, THUMPD1, SPRYD3, SP7, GLRX, ZBTB9, MRPS22, ZNF805, PSMC3, FAIM, NCKAP5L, MYG1, CRYZ, ACY1, IFNK, ZNF134, PINX1, RALGPS2, SV2C, NSG2, ZNF318, CCDC9, PPM1M, MRPL2, CEACAM16, ELL2, FGFR1OP2, SYMPK, ACSM2B, E2F3, TAF11, LRP3, SMUG1, SPI1, FBXO46, SOX7, KCNH3, TPO, C15orf61, MLN, PRKCD, PIK3CB, COPZ1, CHST8, ZNF587, HOXC4, SH2B1, CDIPT, HOXC13, ASIC1, TRMT10B, NMNAT3, POC5, TUBA1B, MVP, PTK7, ERI2, RPL21, KLC3, BBOX1, ILRUN, PEG3, DMPK, CHRD, NME9, ANKRD31, CRIP3, OAS1, PPFIBP2, C1QTNF4, SUCO, TOMM5, F2, CYCS, STC2, AQP5, RIOK1, ARMC8, THEMIS, IQCF3, DNM3, ABCC10, ZNF772, DCAF10, CHEK2, NRN1, ZNF548, EIF3F, CLN3, ZNF8, SLIRP, USP12, ZNF776, APBA1, PRR23B, ZC3H4, OR5P2, ATF1, ACP1, SMARCD1, EML2, EWSR1, DNAJB11, NUP160, POLR1D, VN1R1, POLK, GUF1, PFDN5, ECHDC1, CERT1, HMGCR, GTF3A, METTL13, PDILT, ZNF550, THOC5, PPP1R13L, MC4R, GNG8, CREBRF, OR4B1, PAN3, USP29, ARSK, GRM2, REG4, IGFBP6, FPGT, EHHADH, UMOD, PPP1R1A, LRRC73, SEC16B, CEP89, RPS10, KPTN, TNS2, CALML4, RFT1, ACSM3, CLASRP, EIF3C, ATXN2L, TNNC1, ITPRIPL2, ITGA11, PTPRJ, ADCK1, SMIM29, CCDC8, DDB2, NPFF, PHF1, COX14, IQCF2, SLC9B1, SRF, ERICH3, C11orf16, LY86, CISD2, PCBP4, LARP4, RPL6, BLTP3A, NPIPB7, ERP29, ALKAL2, SLC35B2, KIF22, HOXC11, DNPH1, SLC39A13, KCTD15, OPA3, NUDT3, MADD, SENP2, ASCC2, TWF2, ZNF470, KNOP1, ACP2, DACT3, OR4X2, LDAF1, KIAA0408, TFAP2B, SLC22A7, ZIM3, GARRE1, ZNF471, NEK4, TM7SF3, PPP2R5D, FTO, PNMA8A, GSX1, SAMD15, ITIH3, HRG, NANOS2, MAP2K5, COL4A4, MEA1, SCN3A, TMEM41B, TARBP2, BBC3, NISCH, DUXA, DNMT3A, DNAH3, GP2, OR10A3, SYNGAP1, MTCL3, HOXC9, DNAJC27, KREMEN1, RNF146, RSPO3, CKAP5, AP1B1, MSX2, BOLA2, ZNF552, HOXC5

Column: 970435.f7.xls-supplementary_material7-Up-_and_down-_expression_of_candidate_genes_in_T2DM-control_study
Caption: Click here for additional data file
Genes (22): MYNN, TMBIM4, BCAT1, POC1B, CSRNP2, SLC35B4, HIBADH, DENND1B, IL31RA, BMP2K, SAP30BP, MRPL30, TOMM5, NCKAP5L, PRKCB, LYN, BAP1, HSP90AB1, ITGA5, GRB14, C2orf15, SP1
